Source: Rummagene, which extracts columns of genes from supplementary tables. Genes are given as human symbols even where the study used another organism, and not in the table's order.

Genes (7): CD68, CD86, GAPDH, GPX4, IL10, IL4, MRC1
Column: 13071_2024_6144_MOESM1_ESM.docx-0-Genes

Paper: PMC10832208
